Paper: PMC12367547
Source: Rummagene, which extracts columns of genes from supplementary tables. Genes are given as human symbols even where the study used another organism, and not in the table's order.

Column: 41562_2025_2193_MOESM1_ESM.pdf-25-Unnamed_5
Genes (9): AMIGO2, CMC2, HYDIN, LRP5, NRP2, PGCKA1, PTCH1, SLC15A1, UBAC1

Column: 41562_2025_2193_MOESM1_ESM.pdf-27-Gene
Genes (10): ACSL3, ARL3, CA6, CDH18, CLCN6, ECI1, GAPT, MIER1, PTCH1, SCARA5
